Source: Rummagene, which extracts columns of genes from supplementary tables. Genes are given as human symbols even where the study used another organism, and not in the table's order.

Genes (5): HJV, HFE, HAMP, TFR2, SLC40A1
Column: ijms-13-01497.nxml--Gene_MIM_number

Paper: PMC3291973
